Paper: PMC12775003 (part 1 of 3)
Gene lists read by software from the paper's tables and supplementary files (Rummagene). Names were converted to human gene symbols, whatever the organism studied; row order is not kept.

Column: 13402_2025_1157_MOESM4_ESM.xlsx-Table_S1_Primers_QPCR-Unnamed_1
Genes (7): CD24 KLF4 NANOG POU5F1 PROM1 SETDB1 SOX2

Column: 13402_2025_1157_MOESM4_ESM.xlsx-Table_S3_Gene_Signatures-Unnamed_3
Genes (116): A1CF AACS AADAC AAK1 AARS1 AASS ABAT ABCA12 ABCA6 ABCA9 ABCB1 ABCB10 ABCC1 ABCC6 ABCG2 ABHD12 ABHD14A ABHD3 ABI3BP ABLIM1 ACACA ACADVL ACOT7 ACOX1 ACP5 ACSL4 ACSM2A ACTB ACTL6A ACVR1 ADAM17 ADAM9 ADH1C ADH4 ADM ADORA2A AFP AGPAT2 AKT1 ALDH1A1 ANGPTL6 ANP32A ANXA5 APC APEX1 ARHGEF15 ASF1B ATAD3A ATG10 BIRC5 BMP2 CCL2 CCL5 CD24 CD274 CDC42SE1 CDCA8 CETN2 CMKLR1 COL25A1 COL2A1 CPPED1 CXCL1 CXCL8 CXCR3 CYP1A1 CYP2A6 CYP4A22 DAB2 EYS GINS1 GLYAT GPC3 GRAMD4 GSN GZMA GZMH HMGA1 HMOX1 IGF1 IL13RA1 IL18RAP IQGAP1 ITPRIP KDR KLF4 KLRB1 KRT19 LAG3 LGR5 LIF LIN28B MCM6 NCAM1 NPNT NTN3 NTRK3 PAGE4 PDIA6 PER1 PRIM1 PSMG3 RAF1 RET SEMA3A SLC10A1 SLC29A2 SMAD3 SPC24 SPP1 SYAP1 TOP2A TRIM71 TTC36 UFM1 VEGFA

Column: 13402_2025_1157_MOESM4_ESM.xlsx-Table_S3_Gene_Signatures-Unnamed_4
Genes (116): A2M AASDHPPT AASS ABCA6 ABCA8 ABCB11 ABCB4 ABCC3 ABCC6 ABHD5 ABHD6 ABI2 ACAT1 ACOT2 ACOX1 ACSL4 ACSL5 ACTL6A ACTR2 ACTR3 ACVR1C ADH4 ADM AFP AGO1 AGO2 AKR1B10 AKT2 ALDH1L1 ALDH6A1 ALOX5AP ALS2 ANK3 APC2 APH1A ARF1 ARHGAP18 ARPC1B ARPC5L ASPM ATR BAK1 BHLHE40 BMI1 BMP4 BRAF BRINP3 BTLA CBX2 CCL3 CCT3 CD24 CD274 CD276 CD8A CDKN3 CDO1 CFL1 CHAF1B CPT1C CTNNB1 CUL4B CXCL11 CXCL2 CXCR4 CYP2A7 CYP3A4 DIDO1 DLGAP5 DPEP1 DPP4 EPCAM ESR1 FABP6 FANCI FCER1G FLT4 GJB2 GLS2 GPC3 GZMH HDAC1 HLA-DQA1 HRAS JMJD6 KDM5B KLRB1 KRT1 LIFR MAFG MDC1 NCSTN PDGFRB PELI1 POU5F1 PPARGC1A PRF1 RAMP3 S100A11 SEMA6A SERPINC1 SLC16A3 SLC28A1 SLC2A1 SLC34A2 SMAD2 SNRPD1 SPP1 SQSTM1 STC2 TGFB1 TGM3 TKTL1 TMEM82 UGT2B17 WDHD1

Column: 13402_2025_1157_MOESM4_ESM.xlsx-Table_S3_Gene_Signatures-Unnamed_5
Genes (117): AASS AATF ABAT ABCA8 ABCB11 ABCB4 ABCC2 ABCC3 ABCG2 ABHD6 ABLIM1 ACACB ACSL3 ACSL6 ACSM3 ACTA2 ACTG1 ACTR6 ACVR2A ADAM12 ADAMTS1 ADAMTS17 ADD3 ADI1 ADRA1B ADSL AFP AGFG1 AGPAT5 AGR2 AHCTF1 AHCY AKT3 ALAD ALDOA ALMS1 AMACR AMD1 ANLN APOC1 APOC4 APOF ARHGEF1 ASAP1 ATRN AXIN1 BIRC5 BMP5 BTNL2 C1QTNF3 CALM2 CAP1 CCL19 CCL20 CCL4 CCN2 CD34 CD8A CD8B CNGA1 CPD CREBBP CTSA CXCL9 CYP3A4 DAAM1 DACT1 DDOST DLL4 DNAJC10 DOCK1 DTYMK DUT EFNA2 EMCN EPHX1 F9 FLT1 GLYAT HDAC1 HLA-DRB1 HMGB1 HNRNPU HOXD9 HSPA8 IGDCC3 IGF1 IL6ST KIF20A KIT KRT5 LHFPL2 MAPT MMP9 PDE6A PGAM1 PGM1 PIGU PRAMEF10 PROM1 RAB31 SERPINC1 SLC16A3 SLC22A1 SOX9 SUV39H2 SYNE1 TAT TCERG1 TIGIT TLR2 TOP2A TPI1 UBD XRCC6 ZBED6 ZNF257

Column: 13402_2025_1157_MOESM4_ESM.xlsx-Table_S3_Gene_Signatures-Unnamed_6
Genes (111): ABCA1 ABCA6 ABCB11 ABCB4 ABCB8 ABCC4 ABCG5 ABHD6 ACAA1 ACSL3 ACSS1 ACTN1 ACVR1 ACVR2B ADAM12 ADAM23 ADAMTS2 ADCY1 ADH5 AEBP1 AFM AGA AGRN AHCY AHSA1 ALDH1L1 ALDH5A1 ALDOA ANLN ARHGAP18 ARHGAP29 ARHGEF10L ARID4B ASPSCR1 AXIN2 BACE2 BAMBI BMP6 BRAF BUB3 C4A CALCRL CAMK4 CAMSAP2 CBX3 CCNB1 CD160 CD37 CD44 CD63 CD8A CDH17 CDKN3 CEACAM6 CENPF CP CPE CREBBP CTSW CXCL10 CYP8B1 DEPDC7 DHFR DHRS2 DHX9 DNAJC5 ELL2 ENO1 ENO2 EPHX2 ERCC6L ESM1 F2RL1 FAM171A2 FGFR1 GBA3 GLUL GNG4 GORASP2 HSP90AA1 IGF2BP1 IGFBP3 IL15RA IL20RB IMPDH1 JAK1 KCNK1 KRT9 LAG3 LIN28A MED8 MKI67 MMP3 MTHFD1 PIGU PRKCD PSMB10 PYGM RAF1 RBM14 RBP5 RHEB SIRPG SLC29A3 SLC4A4 SOCS2 SPARCL1 SPPL2A THY1 TNFRSF11B ZNF430

Column: 13402_2025_1157_MOESM4_ESM.xlsx-Table_S3_Gene_Signatures-Unnamed_7
Genes (105): ABCA5 ABCA8 ABCC6 ABCG8 ABI2 ACACB ACADSB ACE2 ACMSD ACSL1 ACVR1B ACVR2B ACVRL1 ADAM8 ADAMTS14 ADCY7 ADH6 ADH7 ADSS1 AIM2 AIMP1 AK3 AKAP13 ALDOA AMD1 ANLN ANP32B APLNR APOF ARID3A ARMC8 ASNS ATIC ATP6V0E2 BAK1 BLNK BMP7 BMP8A BRCA1 BTRC C8A C8orf76 CAB39 CAD CARD6 CCT2 CD200 CDC20 CEACAM7 CEBPA CENPE CES1 CHEK1 CKLF CKS2 COL2A1 CPOX CSPP1 CTBP1 CTNNB1 CXCL10 CXCL11 DCN DICER1 DPYS DYNC1LI1 EFNA2 EGFR EHMT2 ENO1 EPCAM ETS2 EVI2A FAM133A FXYD3 GPT GSTT1 HDLBP HPS5 IL15RA JAK2 JCHAIN KIT KLRK1 LAMA3 LDHA MPHOSPH9 MUC1 NCOA5 NME1 NUGGC PARP1 PDCD1 PDCD1LG2 POSTN POU5F1 PRKD2 PROM1 S100A9 SERPINE1 SLC10A1 SNRPA1 TARBP1 TOP2A WDR1

Column: 13402_2025_1157_MOESM4_ESM.xlsx-Table_S3_Gene_Signatures-Unnamed_8
Genes (107): ABCA6 ABCB11 ABHD6 ACADL ACADVL ACO2 ACSL3 ACSL5 ACSL6 ACSM5 ADAMTS15 ADAMTS2 ADRA2B AGBL5 AKR7A3 ALAS1 ALG13 AMH AMIGO2 ANAPC1 ANO1 ANP32E ANXA1 ANXA3 ANXA5 AP1G2 ARHGDIB ARID3A ARNT ASCL1 ASGR2 ASPM BCL2L14 BIRC5 BMP8A BTNL9 CAB39L CACYBP CCL19 CCL5 CCNB2 CD200R1 CDCA3 CENPU CEP55 CERS6 CHKA CHKB CLDN4 COL11A1 CTBP2 CXCL9 DENR DHRS7 DKK1 DUSP16 ECHDC2 EPAS1 EPCAM EPO FAH FCGR2B G6PD GC GCH1 GHR GLYAT H4C3 HNRNPR HNRNPU HPD ICAM1 IER3 IL18RAP JAK3 JCHAIN KDELR1 KLHL11 KLRD1 LDHA LRP12 MKI67 MMP9 MSC MTOR NEDD4 NVL PABIR2 PARP1 PDGFRB PGC PIK3R1 PRSS50 PSMD1 QTRT2 RND3 SLC22A1 SLC2A1 SMARCA4 SMC3 TAGLN2 TBX4 TIGIT TPI1 TRAF3 TTC39A TXNL4A

Column: 13402_2025_1157_MOESM4_ESM.xlsx-Table_S3_Gene_Signatures-Unnamed_9
Genes (102): ABCB4 ABCC2 ACACA ACADS ACOX3 ACSL1 ACSL4 ACSL6 ACY1 ADCY7 ADGRA2 ADH6 AGO2 AGT AKR1A1 ALAD ALCAM ALOX5AP AMHR2 ANXA2R ANXA3 ANXA4 APOO AQP9 ARHGEF2 ARID2 ARMC6 ARPC4 ARRDC4 ASRGL1 ASS1 ATAD5 B2M BCL3 BMP8B BRD8 C3orf85 CA5A CAMK2A CBL CBX1 CCNE1 CDH5 CDKN2A CMTM3 CREB3L2 CSTB CXCL13 CYP3A4 DCLK1 DDIT4 DLK1 DLL1 DMD DNASE1L3 DRAM1 DSG2 EIF5B ELF5 EZH2 F2RL1 FAM13A FCGR3A FGD6 FGFR1 FGFR3 FLT3 GJC1 GLYATL1 GSTA2 GSTP1 GZMK HMOX1 HSPA8 ID2 IL4R IPO4 IPO9 KIF11 KRT19 MED12 MIF NARF NOD2 OR2T6 P4HA1 PARD3 PAX6 PRR15L PSMB3 REG3A S100A9 S1PR2 SEMA3C SERPING1 SLC5A6 SOX2 SP1 STAT3 STC2 WNT7B XRCC2

Column: 13402_2025_1157_MOESM4_ESM.xlsx-Table_S3_Gene_Signatures-Unnamed_10
Genes (93): ABCC3 ABCG8 ACOX2 ACP5 ACSL5 ACSM1 ACSM3 ACY3 ADGRF4 ADH5 ADRA1A AHCTF1 AIMP1 AKR1D1 ALDH1A1 ANKRD16 AP1B1 AP1M2 APC AQP11 ARHGAP18 ARID3A ARPC2 ARPP19 ASPN ATP1A1 B4GALT1 BHLHE40 BIRC5 BMP2 BTRC CAMK2B CCDC170 CD27 CD302 CD4 CLDN1 CTSV DKK1 DLL3 DONSON DPAGT1 ECM1 EFNA1 EIF3F EIF4B EIF4ENIF1 ESRP1 FAM171A1 FBN1 FGB FOXM1 GCKR GNL2 GOT1 GRB2 GSTA3 HIF1A HILPDA HLA-DMA ICAM1 IGL INSIG1 JRK KDR KLF4 KLF8 KLF9 LAMC1 LAPTM5 LDHA LGALS3BP LHX8 LZTFL1 MCM8 MEP1A MRPS17 NDUFS8 NME4 NR1I2 OSGIN1 PES1 PODXL PTPN11 RHBG SLC1A5 SMARCC1 ST6GALNAC4 STRIP2 SULT1A1 THRSP TNFRSF4 VEGFA

Column: 13402_2025_1157_MOESM4_ESM.xlsx-Table_S3_Gene_Signatures-Unnamed_11
Genes (93): ABHD15 ACADL ACSL1 ACSM3 ACSS3 ACTG1 ACYP2 ADCY3 ADM AEBP1 ALAS1 ALCAM ALDH1L1 ALDH3A2 ALDOB ARF4 ARPC1A ARX ASAP1 ASRGL1 ATAD2 ATP4B AURKA BACH2 BAK1 BMP4 BTG1 CAMK2D CCNF CD274 CD9 CDC14B CDHR3 CDKL5 CDKN3 CETP CFH CLDN2 CNOT1 COL15A1 CSNK1A1 CYP2C9 DAB2 DLL4 DTL DYNLT1 EIF4E EPCAM FA2H FBP2 FBXW2 FMO1 FOSL1 GNG4 GNL3 GPR65 GSTA3 GZMA HADHA HIF1A HLA-DMB HMGA1 HMGCS2 ILF2 ISL1 KDM5B KLF6 LUC7L3 MAFB MAFF MASP2 MRPL13 NDRG1 NOMO2 NRAS PCK1 PTBP1 R3HDM1 RAD51 REXO4 RPS5 SAP130 SCNN1A SEPHS1 SERPINE2 SLC22A1 SMYD2 SOX2 SPIRE1 TRO UCN VCAN ZFP36L2

Column: 13402_2025_1157_MOESM4_ESM.xlsx-Table_S3_Gene_Signatures-Unnamed_12
Genes (90): ABLIM3 ACBD4 ACSL6 ACTN2 ADA ADH1A ADM AFAP1L1 AGR2 ALDH1A1 ALDH1B1 ALDH1L1 ALDH9A1 ALDOB AMACR ANKRA2 ANXA13 ARHGAP32 ARPC2 ASRGL1 ATF1 ATIC ATP2B1 ATP2B2 AURKB BARD1 BCL2 BHMT BMP5 BUB1B C9orf72 CAMK2G CAPZA2 CCNJL CD276 CDH11 CELSR3 CHAC1 CHAF1B CKB CLDN4 COL18A1 CSNK1A1L DLG4 DTX1 EIF4A2 EIF4E1B EPCAM FGFR4 FMOD FOXM1 GATAD2B GHR GLS GLS2 GPX2 GSDME GZMB HADHB HDAC1 HGD HLA-DOA HPGD HRG ISG20L2 ITGAV KLF4 MAT1A MCM3 MYC NAV2 NDRG1 NR1I3 NUDT9 OR8S1 P4HA1 PAXIP1 PGLS PIK3CA POU4F2 POU5F1 RACGAP1 RBP4 SLC1A5 SLC46A3 SLC6A11 SPARCL1 SYT13 TAT TPR

Column: 13402_2025_1157_MOESM4_ESM.xlsx-Table_S3_Gene_Signatures-Unnamed_13
Genes (91): ACACB ACSM5 ADGRF4 ADH6 ADRA1A AGPAT4 AHR ALDH2 ALDH3A2 ALDH6A1 ALDH9A1 ALPL ANG ANKRD46 AOX1 ARHGAP6 ARL8B ATG3 ATIC ATP5F1C B3GNT5 BACE2 BLM BMP6 BOP1 BRCA2 CCDC6 CCN2 CCND1 CD274 CD28 CDK13 CHN2 COX7A1 CPS1 CRLS1 CSNK1D CSNK1E CXCR4 CYP2A13 CYP2C8 CYP2C9 DDX5 DTX2 EIF4E2 FGF4 G6PD GNAS GORASP2 GPC3 GRB2 GREM2 GTSF1 GZMH HINT1 HLA-DOB HLF HNRNPU HOMER1 HSD17B6 HSPA5 IFI27 IFI30 IP6K2 ISG20L2 ITGB1 LGR5 MED12 MYLK NCALD NDRG1 NR6A1 PGAM1 PGGT1B PPARG RBM41 RCAN1 S100A9 SGO2 SLC16A12 SLC1A5 SLC9A8 SOCS2 SOX2 SPATA18 SRARP SRRT TBX3 TRIM26 TYMS UBAP2L

Column: 13402_2025_1157_MOESM4_ESM.xlsx-Table_S3_Gene_Signatures-Unnamed_14
Genes (89): AADAT ABCG8 ACAD11 ACYP2 ADRB2 AFM AGL AHNAK ALDH2 ALDH8A1 ANGEL2 ANKRD46 ANPEP AOX1 AP2B1 APOA5 ARID3A ATIC ATP11B ATP6V0E1 B3GNT5 B4GALT5 BASP1 BMP7 BRD7 BTBD3 CCL19 CCND2 CD40 CDH5 CDT1 CFHR3 CHMP4C CIDEB COL1A2 CPB2 CPSF1 CPT2 CSNK1E CYCS CYP2A7 DAAM1 DECR1 DEFB132 DMWD DTX3 EIF4EBP1 FAM3B GNPAT GZMK H1-0 HJURP ICOS IFI6 IGF1R IPO9 KHDRBS1 KIT KLB KLF4 KPNB1 LDHA LIG3 LUM MAP2K1 MSH2 MYC NEDD8 NFRKB NUBPL OLFM4 PAH PDCD1 PECAM1 PGA5 PHF3 PIK3C2G PIK3CA PLD1 PRMT3 PTP4A1 RARA RPL10A SINHCAF SLC2A1 SRC SRSF1 TUBB6 UBE2C

Column: 13402_2025_1157_MOESM4_ESM.xlsx-Table_S3_Gene_Signatures-Unnamed_15
Genes (88): ABCB4 ACADVL ACO2 ADH1A AGXT AHNAK2 ALAS1 ALDH1L1 ALDH6A1 ALDOA ALOX5 ALPK3 ANKEF1 ANP32A ANPEP AOX1 AP3S1 APOA5 AR ARID5B ATP1A1 ATP1B3 B3GNT9 BACE2 BCAT1 BGN BMP4 BMP8A BRCA1 BUB1 C4BPA C6 CCL21 CCL4L2 CCND3 CD40LG CLDN14 CLDN4 CP CPN2 CPT1B CSNK1G1 CTNNB1 CYP4F3 DDR1 DNM1 DTX3L ERP27 FAS FBL G6PD GJB6 GPC3 GPNMB HIF1A HNRNPA1 HSD17B13 HSPA14 ISG15 ITGA6 KIF11 MAP2K2 MAPK3 MCM2 METTL13 MME MMP12 MMP2 MOB1B MTA3 MUC13 MYL4 NANOG PCK1 POGZ PPP1R14C QDPR QSOX1 SAR1B SCLY SH3GLB2 SRSF3 TEDC2 TNFRSF8 TP53 TPI1 TRIM52 XPOT

Column: 13402_2025_1157_MOESM4_ESM.xlsx-Table_S3_Gene_Signatures-Unnamed_16
Genes (85): ABCA6 ACER3 ADH4 AKR1D1 ALAS1 ALDH1L1 ALDH3A1 ANG ANXA9 APCS ARF4 ARHGAP19 ARMC5 ASL ASXL1 ATP1B1 ATP6V0D1 BAG3 BAMBI BARD1 BEND3 BMP2 BMP8B BUB3 C2CD4A C5orf22 C9 CARD16 CCT3 CD44 CD48 CDK4 CENPF CER1 CLDN15 CLIC4 CPEB4 CPT1A CRYL1 CSNK1G2 CX3CR1 CYB5A CYP1A2 DKK1 DNMT3B DTX4 ESM1 GPR119 HDAC5 HS3ST3B1 IGF1 KCNT2 KRT15 LPGAT1 MAPK1 MDFI MDK MEP1A MIF MUC13 NANOG NAP1L1 NECTIN2 NES OBSL1 P2RX5 PIK3R1 PPP1R3C PSMD4 PTGDS RAB27A RUNDC3B SERPINC1 SKA2 SLC27A2 SOX9 SPATS2 SRD5A2 SSB TGIF2 TMSB4X TUBB TUBB6 YBX1 YY1AP1

Column: 13402_2025_1157_MOESM4_ESM.xlsx-Table_S3_Gene_Signatures-Unnamed_17
Genes (87): ABCC9 ACAT2 ACOT7 ACSL1 ADH6 AGT AIFM2 AKR7A3 ALDH3A2 ALDH4A1 ALS2CL ANGPTL2 ANXA1 APCS APOA5 APOC4 APP ARHGEF26 ART1 AURKA AZGP1 BAAT BAG2 BCAT1 BICC1 BMPR1A BMPR2 BOK BZW2 C11orf96 C2CD5 C9 CACNG4 CANT1 CBR1 CCL3 CCND1 CD24 CD48 CHD8 CHERP CLDN3 CPD CSNK1G3 CXCL5 CYP1A2 CYP27A1 DUSP1 DVL1 EXPH5 GPC3 HASPIN INS KLRB1 KNG1 LAMA4 LYVE1 MAPK3 MCM3 MFF MPZL2 MRPS21 MSH2 MTMR2 NCF2 NCK2 NECTIN2 NOTCH1 PAG1 PLXNC1 PON1 POU2AF1 PSMG1 RTN3 SIX1 SLC28A1 SLC5A8 SMARCE1 SMURF2 SPACA3 THBS2 TLN2 TMEM70 TSKU TTC3 TTC36 VEGFA

Column: 13402_2025_1157_MOESM4_ESM.xlsx-Table_S3_Gene_Signatures-Unnamed_18
Genes (78): ACSL1 ACSM2A ADAMTS5 ADAMTSL3 ADRB2 ALDH16A1 ALDH2 AMACR ANKRD13A AOC3 APOC4 APTX AQP9 ASB3 ATP2C1 BAX BIRC5 BLM BMPR1B BSPRY C1S C1orf115 C8G CALM2 CASC3 CCL4 CD70 CDHR5 CHP1 CHSY1 CLRN3 COBL COXFA4L3 CRCT1 CYP2A7 DHH DHTKD1 DVL2 ELF3 FADS1 GGH GPX4 HAGH HGD IGF2BP1 KCNU1 KMO LBR LGR5 LHX3 LUM MAPK1 MCTS1 MKKS MMP11 MMP7 MOGAT2 MRPL3 MSH2 NOP58 NPTX1 PHACTR2 PIK3CA PLCE1 POU5F1 PPARGC1A PPIC PROM1 RBM14 RELA RFWD3 SAP130 SSR3 TIGD2 TRIB1 TRIP13 UCK2 UGT2B11

Column: 13402_2025_1157_MOESM4_ESM.xlsx-Table_S3_Gene_Signatures-Unnamed_19
Genes (73): ACSM5 AFM ALDH1B1 ALDH8A1 AMDHD1 ANKFN1 ANKRD9 AQP4 AQP9 ARHGAP1 ARHGAP12 ATF7IP2 ATP5F1D BLMH BMPR2 BUB1B C1GALT1C1 C1R C3orf52 C7 CA8 CASP2 CBX3 CD44 CD80 CDK2AP1 CEBPB CHP2 CILK1 CLEC3B CPSF6 CPT2 CROT CSNK1E CYP2B6 DGKG DNMT3B DQX1 DVL3 ECHS1 ESR1 FAM169A FBXW11 HDAC1 HNRNPU HSD11B1 HSPBP1 IGFALS IGFBP3 LGALS14 MAPK3 MOXD1 MRE11 MYH4 NEK2 NREP PIK3CB PLOD2 POLR1H PROM1 PSRC1 RCL1 SCCPDH SLC7A11 SOD1 STK25 SYNGR2 TLR3 TOB2 TUBA4A TUBB3 UGT2B7 ZWINT

Column: 13402_2025_1157_MOESM4_ESM.xlsx-Table_S3_Gene_Signatures-Unnamed_20
Genes (73): ACAT1 ADCY1 AGXT ALDOB AMFR AOX1 AP1M2 ARHGAP10 ARHGAP29 ASAP2 ATP2C1 ATP6AP2 B3GALT5 BORA C1QBP C1QTNF3 C6 C9 CBS CCDC28B CCDC6 CCDC86 CCL18 CCNA2 CCT8 CD74 CD86 CDKN2B CES1 CHTOP CIDEB CLTRN COL16A1 CRAT CREBBP CRYAA CXCL1 CYP2C19 DSCC1 EP300 F7 FCGR3B FGFR3 GABPB2 GAS1 HDAC2 LBR LHFPL2 MCM3 MLST8 MS4A4A NCK2 OXT PIK3CD PLAC1 PRSS1 PSMA7 RBIS RPIA RTP3 SETDB1 SLC38A2 SNRPE SOX2 SRPX STC2 STRA8 TDG TNKS TP53 TUBB6 UCK2 USH1C

Column: 13402_2025_1157_MOESM4_ESM.xlsx-Table_S3_Gene_Signatures-Unnamed_21
Genes (72): ACADM ACSL4 ADGRA3 AGXT2 AMT ANLN ANO1 AP3S1 APAF1 APOA5 AQP11 ARHGAP17 ARL17A ASPG ATOX1 ATP5F1A BAIAP2 BEND3 BUB1 C8A CAB39 CAPG CARD6 CCDC85A CCNA2 CCNB1 CCT3 CDC20 CHRD COL4A1 CPQ CSNK1A1 CTBP1 CTLA4 CTSE CXCL10 CYP2A6 CYP4A11 DDT F11 FMO4 FZD5 GBP5 GLI1 GLUD1 GRB10 HDAC1 LRP2 LSP1 LYPD6B LYST MTOR NNMT NUAK1 P3R3URF-PIK3R3 PARP1 PEG10 PEG3 PRAMEF4 PRKDC RAD51AP1 RAP1GAP RCN1 RPL10A SLC16A6 SLC38A4 SSUH2 TDRD1 TWIST1 UNG VIM ZBTB38

Column: 13402_2025_1157_MOESM4_ESM.xlsx-Table_S3_Gene_Signatures-Unnamed_22
Genes (70): ADGRG6 AKR7A3 ANPEP ANXA9 AQP6 ARF4 ARHGAP26 ARMCX5 ATM ATP5MC2 BCAP31 BUB1B C4BPB C8B CA9 CAPZA2 CCDC80 CCL5 CCNB1 CCNB2 CCNF CCT2 CD52 CDA CDC25A CELF2 COL6A3 COMP COX4I2 CPT2 CSNK1A1L CTNNB1 CXorf66 CYP2A7 DDIT4 DOCK5 ENPP7 FXYD6 GADD45A GLI2 HADH HAVCR2 HDAC2 HLF IGF2 KNSTRN LCN15 MCM4 NLRP8 NUP133 PDPK1 PHF20 PIGC PIK3R1 PLA2G2A PLK1 PON1 PRAME RHO RHOBTB1 RPL13A SRPX TACC1 TFRC THY1 TUBA1B UGT2B15 XRCC6 ZFP42 ZNF652

Column: 13402_2025_1157_MOESM4_ESM.xlsx-Table_S3_Gene_Signatures-Unnamed_23
Genes (68): ACSL5 ACTL6A ADM ADPRHL1 ALAS1 ANXA10 AOX1 AQP9 ARHGAP25 ARHGEF37 ARL4A ASB1 ATP6V0E2 BPNT2 BZW2 C5 CCL19 CCNB2 CCNE1 CCT4 CCT5 CD14 CDC25B CDC25C CDK7 CHERP CHKA CPA3 CPB2 CREBBP CRYL1 CSNK1E CTSC DAO DDR1 DPYS FABP4 FXYD1 GAMT GCK GLI3 GRB7 HAVCR2 HES1 HHLA2 HP HSDL2 ITGA6 KNTC1 MAD2L2 MAPK6 MCCD1 MYOM2 NCOA4 OR1J1 PGF PIK3R2 POLR2E PRAMEF10 PRCC ROBO1 RPL27A SFRP2 STIL VNN1 YBX1 ZFAND5 ZSCAN4

Column: 13402_2025_1157_MOESM4_ESM.xlsx-Table_S3_Gene_Signatures-Unnamed_24
Genes (67): ABCB11 AFM ALDH1L1 ALDH3A2 APCS APOA1 AR ARL4D ARRB1 ATP13A3 ATXN10 B3GALNT1 C8B CAD CADM1 CALB2 CALU CASP3 CCL20 CCNDBP1 CCT5 CCT6A CD24 CDC7 CDKN2A CEACAM6 CELF1 CHP1 CSNK2A1 CTNND2 CUL1 CYP3A4 DDIT4 DHRS1 DHX32 DNA2 DNMT3A DUSP16 GADD45A GGCX GPI GPR171 GSK3B GYS2 HES5 HMOX1 ICOS IGF2 JSRP1 L1TD1 LAMC1 LCP1 LGR5 LPAR3 MT1F PCK2 PIK3CA PIK3R3 PTPN12 RAP2A RPL3 SERPINA7 SERPINB1 SLC1A5 SPARC TNFRSF9 WWC1

Column: 13402_2025_1157_MOESM4_ESM.xlsx-Table_S3_Gene_Signatures-Unnamed_25
Genes (65): AGXT AKT3 ALDH3A2 ALOX15 APOA5 APOF ARL8B ASAP2 ASPM ATOSB ATP5MC2 ATP5MG BCL11A BUB1 C9 CAMSAP2 CAP2 CCL21 CCT2 CD164 CDC20 CDC6 CDCA3 CES1 CHCHD10 CLUH CSNK2A2 CUL2 CXCR4 CYP4F2 DCN DSP DUSP4 ECI2 EGR1 ELAVL1 GCLC GEM GIMAP5 GPC3 GYS2 HHIP HNF4A ICOSLG IER3 IGF1R ITIH1 JAG1 KANSL1 NKG7 PIK3CB PNMA3 PON3 PTH1R RBM34 RPA1 RPL13A RPL35A RPS24 SACK1B SERPINA7 SLC12A2 SLC16A7 TUBA1C XRCC5

Column: 13402_2025_1157_MOESM4_ESM.xlsx-Table_S3_Gene_Signatures-Unnamed_26
Genes (61): ACOX1 AHI1 AKT1 ALDH5A1 APCS APOC3 ARG1 ARRDC4 ASPSCR1 ATP2A3 BCL7A BCOR C4A CALCR CAPG CCL21 CCT4 CD2 CD2AP CD36 CDC6 CDCA8 CENPM CES2 CHMP2B COL18A1 COL4A3 CSNK2B CST7 CTSE DAB2 DECR2 E2F4 ELL2 EMD EPHA1 FCN3 GLYAT GPLD1 HAO2 IDO1 IGF1 IHH IREB2 JAG2 KAT2A LGR5 MAP7D1 NREP PIK3CD POLE2 PRP4K PTPRC RCOR3 RPL17 RPL9 SLC38A1 SLC38A4 SOAT2 XRCC1 ZRANB2

Column: 13402_2025_1157_MOESM4_ESM.xlsx-Table_S3_Gene_Signatures-Unnamed_27
Genes (63): ABCE1 AIG1 AKT2 ALDH6A1 ALDH7A1 AQP9 ASPA ASPRV1 ATP8B2 AXIN2 BCS1L BOLA1 CBX3 CCT8 CD24 CD46 CDC7 CDCA8 CDK5 CDS1 CEP55 CMTR1 COL3A1 CPN1 CTBP1 CYP1A2 DDIT4 DDR1 DDX18 DIO1 E2F5 ELK1 EPG5 ETS2 FBXO2 FNDC5 FOXD2 HAMP HIBADH HILPDA HSPB1 IDO2 IFIT1 ITGB5 KAT2A KRT6A LIG3 LRP2 MLXIPL MSH2 NOX1 PBXIP1 PCCB PIK3CG PTMS RBP2 RHOV RPL23A RPP21 RPS6KC1 STAT1 STOX2 TARP

Column: 13402_2025_1157_MOESM4_ESM.xlsx-Table_S3_Gene_Signatures-Unnamed_28
Genes (60): AIPL1 AMDHD1 AR ASS1 ATL3 BACH1 BAMBI BMPR1A BNIP3 BTN2A2 CCL20 CD52 CDCA5 CDK1 CDK4 CENPE CERS2 CHRNA4 CKLF COL3A1 CPN1 CTBP2 CTNND1 CXCL9 CYP2C8 DKK1 DPYS DUSP5 ECI1 EP300 ERGIC1 F11 FCGRT FTH1 HDAC7 HNF4A ILF2 ITIH4 KAT2B KIR3DL1 KNG1 KRT16 LINGO1 MCM3 MME MSN MSX1 MT1H NCOA4 P4HA1 PIK3R1 PRKACA PRSS22 RBPMS RPL28 RPS12 SCAMP3 TBX3 TDO2 TOP1

Column: 13402_2025_1157_MOESM4_ESM.xlsx-Table_S3_Gene_Signatures-Unnamed_29
Genes (61): AK3 ALDOB ANGPTL3 ASGR1 ATP6V0D1 ATRN BCAS1 BHLHE40 BPGM C2orf68 CBS CCL2 CCT2 CDA CDCA7 CDK4 CENPF CENPM CGREF1 CLIC1 COL5A2 CPOX CSNK2A2 CTNNB1 CXADR CYP3A4 CYP7A1 EGF EPHX1 EXOC7 FCN3 FNDC5 FREM1 FST GART GATAD2B HADH HSD17B10 ITPKA LAG3 LFNG LILRB3 MAP2K2 MASP1 MCM4 MOGAT1 MRGBP NANOGP8 PGAM4 PIK3R2 PRKACB PSMD4 RHBG RPL29 RPS14 SLA SLC29A1 TFF2 TNFSF10 UBC ZCCHC2

Column: 13402_2025_1157_MOESM4_ESM.xlsx-Table_S3_Gene_Signatures-Unnamed_30
Genes (59): ABL1 ACAA2 ACSL3 ACTG2 ADNP ALAS1 AOX1 ATG16L1 ATP6V0E1 AZGP1 BCL2L14 BIK BPHL C5 CDC25A CDCA7L CDH1 CDKN3 CENPO CENPU CHKA COIL CPEB4 CREB1 CTNNBIP1 CXCL12 CYP3A7 DLX6 ECHS1 EIF4B ELOVL2 ETFDH FCHO2 FOLH1 FOSB GDF5 GRAP2 HCFC1 HILPDA IGFBP2 IL20RA IL2RG INHBE KAT5 LAIR1 MAML1 MAP3K5 MAT2A MORC2 NANOG NEK3 ORC6 PAGE4 PDE4D PIK3R3 PRKACG RPL31 RPS17 SMYD3

Column: 13402_2025_1157_MOESM4_ESM.xlsx-Table_S3_Gene_Signatures-Unnamed_31
Genes (60): AKR1B10 ALDH1L1 APOA5 ATP2A2 ATP6V0E2 B3GNT9 BDH1 BDH2 BMP4 BYSL C4BPA CABYR CDC25B CDK1 CENPH CEP135 CHST11 CILK1 CKS2 COL4A2 COPS5 CPM CTBS CUL1 CXXC5 CYP7A1 DIABLO DKK4 EMP2 EP300 FGD6 FTCD G6PC1 GAPDH GARNL3 GCDH GDF6 INHBA IVD KIF20B LGALS9 MAML2 MAPK13 MGMT NKD1 OR4F16 PIK3R5 PRKX RIMKLA RPL35 RPS18 SAT1 SEC14L3 SH3BP5 SUN1 TCN1 TPR UNC93A WDR33 ZNF652

Column: 13402_2025_1157_MOESM4_ESM.xlsx-Table_S3_Gene_Signatures-Unnamed_32
Genes (56): ACAA1 ANGPTL4 AQP10 AQP9 BAAT BACH1 BGN BHMT BOK C6orf62 CACYBP CALB2 CDK1 CDKN3 CEP290 CHCHD2 CHIT1 CISD1 CLIC1 CMTM3 CPLX2 CPN2 CPZ CSDE1 CSE1L CUX2 CXXC4 CYP3A7 CYP7B1 EPHA4 FOSL2 GCGR GDF7 GEM GLS2 GNMT GTF3C2 HPD IDH2 ILF3 INHBB KCNB1 MAML3 MERTK MRPL13 MTARC2 NR2F1 NRP1 PRKAA1 PTCH1 RNASE4 RPL6 RPS25 SULT2A1 SYNJ2 VHL

Column: 13402_2025_1157_MOESM4_ESM.xlsx-Table_S3_Gene_Signatures-Unnamed_33
Genes (58): ACADS AKR1C3 AP1M1 AR BAK1 BDH1 BMP1 C1R C1orf53 CAMSAP2 CAPS CDK4 CENPE CEP55 CHCHD2 CIAO2A CNGA1 CSNK1D CTBP2 CTNNAL1 CTSK CYB5A CYP27A1 CYP51A1 CYP8B1 DAAM1 ELOB EPM2AIP1 FOXQ1 GCK GPAT3 GPT GSDMA HEATR1 HORMAD2 ID1 INHBC LARP4 MFNG MMP11 MMP9 MSH2 ONECUT2 PCSK6 PDCD1 PITX1 PLP2 PRKAA2 PRSS3 PTCH2 PTGIS RFX6 RPL7A RPS3A SCD SMARCA1 TMEM106B TOB1

Column: 13402_2025_1157_MOESM4_ESM.xlsx-Table_S3_Gene_Signatures-Unnamed_34
Genes (57): ACADSB ACSL1 AKR1C2 APMAP ARPC1B AZGP1 BICD2 BNC2 C1orf115 C20orf204 C6 CAV2 CBFA2T2 CDK1 CENPA CENPF CITED2 CKAP2L COL1A1 CTR9 CYB5B CYP2B6 CYP2C8 DAAM2 DBNDD2 DDX17 DDX28 DENND1B DNAJA4 FBN1 GGA3 GLCCI1 GPX2 GSAP HLA-DRB5 HPX ID2 INHBE IQGAP3 KRT6B LRP1 MYLK NCOR2 OR4F29 PAGE4 PDCD1LG2 PIK3R1 PNMA6A RAB23 RHEB RPL9 SLC6A2 SPAG4 STRA6 TES TMEM183A YKT6

Column: 13402_2025_1157_MOESM4_ESM.xlsx-Table_S3_Gene_Signatures-Unnamed_35
Genes (54): ADH1C ALDH2 AR BAAT BMP1 BNIP3L C1QTNF4 C3orf85 C7 CBLL1 CCDC28B CENPE CENPK CLNS1A COL1A2 COL22A1 CTH CUL1 CXCR4 CYP1B1 DAD1 DCTPP1 DEPDC7 DHX15 DKK1 DNASE1L1 DUSP9 ESR1 F9 FILIP1L GJA5 GPR88 GRHPR GSDMB HDGF ID3 LRRN4CL MAGIX NCSTN NODAL PDGFRB PHC3 PHYHIPL PON1 RICTOR RPLP0 RPS19 SHH SLC6A14 STEAP3 TIGIT TMEM260 YWHAQ ZBTB40

Column: 13402_2025_1157_MOESM4_ESM.xlsx-Table_S3_Gene_Signatures-Unnamed_36
Genes (54): ACVR1B AKR1C1 APOBEC3B ARG1 ATG9B BHMT BNC1 BST1 C2 C8A CAP2 CCDC74A CD8A CDC42EP1 CENPM CEP55 CMAS COL3A1 CORO1C CTNND2 CYB5B DCAF11 DEK DGAT2 DKC1 DKK2 DPYD EIF4E2 F11 FMO1 GABARAPL2 GNG13 GPRIN2 GSTM1 HGFAC HRG ID4 MCEE MCM5 MGP NOTCH1 PIK3C2G PNCK POLD1 PRAG1 PRG2 RPS10 RPS6 SMO TM9SF4 TMIGD2 TOR3A VSIG2 ZDHHC7

Column: 13402_2025_1157_MOESM4_ESM.xlsx-Table_S3_Gene_Signatures-Unnamed_37
Genes (53): ACADL ACVR1C ANXA5 ARHGEF10L BHMT2 BSG C4BPB C8B CACNA2D1 CAVIN2 CCL19 CEP55 CERS2 CHST11 CNN3 COL5A1 CUBN CWC22 CYP1A1 DEPDC1 DHCR24 DKK4 DLGAP4 DMBT1 DNAJC10 DUSP3 EZH2 F9 FSHB GCLC GRB7 GZMB HAAO HADH HSDL2 IFNG IGF2BP1 MAPK14 MPDZ MSI1 NOTCH2 PIK3C3 PXYLP1 RARRES2 RPS12 RPS6KA1 RRP1B SEC61G STK36 TM4SF18 TNFRSF14 TTC13 ZSWIM1

Column: 13402_2025_1157_MOESM4_ESM.xlsx-Table_S3_Gene_Signatures-Unnamed_38
Genes (52): ACVR2A ADH4 ADH6 ANKRD37 ARHGEF26 BLOC1S1 BUB1 BZW1 C2orf69 C9 CABIN1 CAVIN3 CCDC170 CCT3 CHD7 CHML CKAP2L COL6A3 COPA CYFIP2 CYP1A2 CYTH2 DAB2 DHCR7 DLGAP5 DOCK4 DR1 DVL1 E2F3 FABP5 GABARAPL1 GBA1 GTSE1 HAO2 HAPLN4 HSPD1 INHBA LUM MTG2 NET1 NOTCH3 PLCB1 PRSS16 RELN RHBG RPS24 RPS6KA2 SARDH SELENBP1 SUFU TNFRSF25 TUG1

Column: 13402_2025_1157_MOESM4_ESM.xlsx-Table_S3_Gene_Signatures-Unnamed_39
Genes (48): ABCB4 ACVR2B ADH1A BOK BSND C1orf116 CAND2 CBS CCDC69 CD36 CKAP4 CLASP1 COLEC11 COPS3 CYP2E1 DCLRE1B DHRS1 DSG2 DST DUSP3 DVL2 ECM2 ESRP1 FKBP5 GPX2 HMBS HMGCS2 ICA1 ID2 INHBB KLHDC8B N4BP2L1 NAT2 NOTCH4 PRKCD RPS27A RPS6KA3 SELENBP1 SLC13A3 SLC6A5 ST13 TAX1BP3 TNFRSF4 TPGS2 USH1C UXS1 WNT1 ZNF740

Column: 13402_2025_1157_MOESM4_ESM.xlsx-Table_S3_Gene_Signatures-Unnamed_40
Genes (52): ARL10 BTD C1QTNF6 CAMK2N1 CAT CCL16 CCL18 CCT7 CD14 CDC14B CFTR CKS2 CMTM3 COG2 CP CTNNAL1 CYP3A4 CYP4A11 DCLRE1C DNER DUS1L DUSP18 DVL3 EBNA1BP2 EIF2B1 EIF2S2 FETUB FMO3 HDAC9 HMGXB4 HPD IDO2 IGFALS INHBC NDUFS7 NKAIN2 NUMB PFKP PLA2G2D PLA2G4F RARG RBM39 RPS3 RPS6KA6 SERPINF1 SLC16A10 SMAD2 TCF24 TIAL1 TNFRSF8 WDR26 WNT10A

Column: 13402_2025_1157_MOESM4_ESM.xlsx-Table_S3_Gene_Signatures-Unnamed_41
Genes (51): ADGRG1 ADH1C ARLN ARMC9 C3AR1 CCN2 CD8B CDA CDHR5 CDK6 CHKA CLIC1 COX10 CRP CTBP2 CYP4A22 DAD1 DCXR DDX27 DLX2 DUSP3 DYNC2I2 EIF2S1 EMD EMG1 EP300 FMO4 GZMK HMG20B HSD3B7 HSPA4 INHBE KANSL1 LAMB3 NGEF NUFIP2 NUMBL PLK1 PPBP ROBO2 RPS3A RPS6KB1 SEMA3E SERPING1 SHCBP1 SLC16A11 SMAD3 TNFRSF9 WNT10B YY1AP1 ZNF160

Column: 13402_2025_1157_MOESM4_ESM.xlsx-Table_S3_Gene_Signatures-Unnamed_42
Genes (51): ADH1B ARSK BMP4 C1R C6 C6orf132 CCL5 CCZ1 CD53 CDO1 CENPF CLDN15 CLDN2 CNOT6 CREB5 CTHRC1 CTNND2 CTSV CYBA DBI DDX4 DNAJC12 DUSP6 DYNLL1 EIF3B ENTPD3 ERCC5 FBXW11 GADD45A GFAP HMGCR IDI1 IER3 ITIH1 KIFC3 LEFTY1 LGALS3BP MFSD2A MT3 NR1I2 PSEN1 RPRD2 RPS4X RPS6KB2 SEMA3C SLC25A20 SLC5A6 SNU13 TNFSF14 WNT11 ZNF281

Column: 13402_2025_1157_MOESM4_ESM.xlsx-Table_S3_Gene_Signatures-Unnamed_43
Genes (50): ADD3 ADH1C AMOT ASGR1 ASXL1 BMPR1A C8A CA12 CD164 CD300LG CENPS CES1 COCH CORIN CPEB3 CRK CXCL12 DBN1 DCTN3 DEFA5 DSP DYNLT1 DYRK3 ECI1 EIF3H F9 FANCI FER1L6 FOSL1 GADD45B IER3 IFI30 INIP KHK KIF20A LEFTY2 LEPR LRRC31 NR1I3 PSEN2 PTX3 PYGB RPS4Y1 RPTOR SEMA4G SLC2A2 SLC6A8 TFF1 TNFSF15 WNT16

Column: 13402_2025_1157_MOESM4_ESM.xlsx-Table_S3_Gene_Signatures-Unnamed_44
Genes (49): ACO1 ADH4 ANLN ASL BMPR1B BRD3 CA5A CALM1 CD82 CDCP1 CENPV CERS4 CES2 COL1A1 COMP CPPED1 CPS1 CRP CXCL16 DCN DCUN1D5 DDR1 DENND2B DUT DYRK2 EIF4A3 ENTPD5 FBN1 FRAT1 GCGR GSTA1 IFNGR1 IGFBP6 KCNB1 LEAP2 LTBP1 MAD1L1 OPRPN PLXNB1 PSENEN RPS7 SLC25A32 SLC38A3 SMAD5 SORCS3 STK11 TNFSF18 TPM2 WNT2

Column: 13402_2025_1157_MOESM4_ESM.xlsx-Table_S3_Gene_Signatures-Unnamed_45
Genes (51): ACVR1 AGT ANKFN1 ASPG CARD10 CAT CD48 CDA CEP70 CES3 COL1A2 COL4A1 CRHBP CRLS1 CRYAB CXCL17 CYBA DEPDC1 DEPDC1B DNAJA1 ECT2 EFR3A ELOC EPS8L2 FRAT2 FUS GCGR GCKR GSTM1 IKBKE IQGAP1 LMO7 MAGEB2 MAPK1 MGST2 PCCA PDK2 PEG3 POLA1 PPP2R2C PTCRA RND1 RPSA SETX SMARCA2 SOX9 STRADA TENM2 TNFSF4 UTP11 WNT2B

Column: 13402_2025_1157_MOESM4_ESM.xlsx-Table_S3_Gene_Signatures-Unnamed_46
Genes (51): ALAS1 ATF3 BAG6 BICDL2 BMPR2 CARD6 CBFB CCL14 CDC42EP2 CFHR5 CGNL1 COL4A1 CRY1 CRYZ CST1 CYFIP2 DEPDC1B DHRS13 DNAJB9 EEF1E1 EIF2B4 EMC1 ERBB3 ERRFI1 FZD1 GGCX GSTM4 HNF1A IMPACT ITGA9 KGD4 KIF18A KRT6C LPA MAP1LC3A MAPK3 PINK1 POFUT4 PTPRC RBP1 RBPJ SCARB2 SLC16A1 SORBS2 TCF7L2 TMEM150C TNFSF9 TSC1 UGT2B17 WNT3 ZNF674

Column: 13402_2025_1157_MOESM4_ESM.xlsx-Table_S3_Gene_Signatures-Unnamed_47
Genes (48): ARHGAP35 BAAT CARHSP1 CCL16 CDH17 CGREF1 CHCHD6 CLEC2L COL5A2 CSNK2A1 CSTA CTNNA2 CYP2B6 DLGAP5 DPCD EIF2D EIF4A3 EML4 FARSB FZD10 GALNT10 GHR GSTP1 GUCD1 IQGAP1 KRT7 LRP6 MFSD2A MIA2 MRPL15 MYC NCOR2 NFIX NR1I2 PRC1 RASL11A RBPJL SLC23A1 SMAD1 SOX11 SPTBN1 TF THY1 TNFRSF19 TSC2 UBD VSIR WNT3A

Column: 13402_2025_1157_MOESM4_ESM.xlsx-Table_S3_Gene_Signatures-Unnamed_48
Genes (49): ACP4 ALDOA BCDIN3D BTG3 CASP4 CDC14B CDK1 CDYL CHD1L CLRN1 CORO1C CSTF1 CTH CTNNBL1 CYP4F22 DNA2 DPM1 DSCC1 ENO1 FABP5 FAT1 FDPS FYB1 FZD2 GJB1 GLB1 GOLGA6A GSDMB HMGCR HOXB9 ISCU ITGA6 KCNMA1 KIF4A LOXL2 LRRFIP2 MNS1 NODAL PAPSS2 PNPO RFNG SLC23A2 SMAD5 SRPK1 TMEM176B TRIB2 ULK1 WEE1 WNT4

Column: 13402_2025_1157_MOESM4_ESM.xlsx-Table_S3_Gene_Signatures-Unnamed_49
Genes (49): AIM2 ASXL3 ATP2B2 BCL6 C5 CAVIN1 CDO1 CEP170B CHPT1 CLTRN COX16 CSE1L CTPS1 CYFIP2 CYP1A1 CYTIP DNM1L DTL E2F5 ENOPH1 FBL FGF8 FMO3 FMO4 FZD3 GALNT5 GLT8D1 GRK4 HNF4A HTR1D ITPR3 KCTD3 LPAR2 LRRC42 LURAP1L MOGAT3 NOG PC PI4KB POR SERPING1 SMAD9 SNW1 TAF1D TMEM204 TRPM7 ULK2 WNT5A YWHAZ

Column: 13402_2025_1157_MOESM4_ESM.xlsx-Table_S3_Gene_Signatures-Unnamed_50
Genes (47): BCO2 BLVRA CC2D1B CES2 CHPF CLASRP COBLL1 CSRNP2 CUL5 CYP2B6 CYP2E1 DCPS DHX8 DROSHA DUSP2 DUSP9 EBPL EZH2 FZD4 GABARAPL1 GADD45A GLT8D2 GRM5 GTPBP4 HNF1A HRG HSD17B4 LGMN LPP MAP3K13 MPND NOL11 OR1M1 PCYOX1 PGK1 PITX2 PRKG2 PROM1 RAB4A RBP5 SMAD4 SPACA7 TMPRSS6 TOMM20 ULK3 USP54 WNT5B

Column: 13402_2025_1157_MOESM4_ESM.xlsx-Table_S3_Gene_Signatures-Unnamed_51
Genes (45): BDH1 CBR1 CCDC85C CIB1 CIDEB CLDN11 COQ8A CTSC CYP2C18 CYP8B1 CYTIP DCDC1 DDX10 E2F8 ECT2 FAM50A FNDC3B FZD5 GADD45B GGH GPR160 GREM2 GSTM1 H4C1 HK1 HK2 ID1 IDI1 IL7R KLKB1 LIMA1 MARVELD2 MMP7 MPPED1 PDE2A PPP2CA REEP5 SLC34A2 TAF5 TNS2 TRIM24 VEGFA VTCN1 VWCE WNT6

Column: 13402_2025_1157_MOESM4_ESM.xlsx-Table_S3_Gene_Signatures-Unnamed_52
Genes (44): ABCB10 BHMT CCL24 CCL5 CD53 CITED2 CLDN14 COMMD7 CPB2 CRYAA CXCL8 CYP2C8 DCXR DDIT4 DEDD DUSP5 ECT2 EMC4 EVPLL FANCI FZD6 GADD45G GLUL GPR161 H4C14 HAAO ID2 KNG1 LMO7 MBNL2 MGST2 NCAPH NLRP11 OVOL2 PEMT PPP2CB RCOR3 RETSAT SDS TTK VEGFB WNT7A ZC3H12D ZNF385B

Column: 13402_2025_1157_MOESM4_ESM.xlsx-Table_S3_Gene_Signatures-Unnamed_53
Genes (45): BDH1 BHMT2 CA9 CD36 CFB CLEC2B CMBL CPN2 CREB3L4 CYP2C9 DAB2 DEPDC5 DNAJC12 EFEMP1 ELF4 EPC1 EPDR1 EXPH5 FNBP1L FZD7 GCNT2 GNAI1 H4C3 HABP2 HDGFL3 HLA-DQB1 ID3 IL9R LPGAT1 MAOA MUC20 MYC NFKB2 PCK1 PEMT PFKFB1 PPP2R1A RGN SFRP5 TST UBE2K VEGFC VIL1 WNT7B ZNF703

Column: 13402_2025_1157_MOESM4_ESM.xlsx-Table_S3_Gene_Signatures-Unnamed_54
Genes (45): ALOXE3 BIVM C8G CD44 CLIC3 COL18A1 CORO1A CPT2 CSPP1 CYP2J2 DDX39A DGCR2 DPP4 EGR1 ELOVL7 EZH2 FARSA FTH1 FZD8 GABARAP GJB2 GNPAT HDAC2 HEATR5A HMGCL ID4 LXN MAL2 MAP2K2 NAMPT NOL7 PEPD PGRMC1 PPARG PPP2R1B REC8 RMDN3 SBDS SRD5A2 SULF1 TTC38 VEGFD WNT8A XK ZNRF3

Column: 13402_2025_1157_MOESM4_ESM.xlsx-Table_S3_Gene_Signatures-Unnamed_55
Genes (42): ACY1 C15orf40 CDC37 CFD CNN2 CPB2 CRAT CYP3A43 DDX17 DKC1 DSG1 DUSP9 EGR2 ERAP2 ETV4 FANCI FBXO10 FXR1 FZD9 GK GREB1 HDDC2 HMGCR IDS ITGB8 MAML2 MAP3K5 MMP12 NBPF11 NEBL NOS2 PFKFB1 PKLR PLAUR RBL1 SDC1 SLC28A1 STAP2 TP53BP2 WNT8B XPO7 ZCCHC24

Column: 13402_2025_1157_MOESM4_ESM.xlsx-Table_S3_Gene_Signatures-Unnamed_56
Genes (39): AEBP1 ARPP21 C17orf75 CDC37L1 CFH CNTN1 CNTNAP1 CPED1 CRYL1 CXADR CYP4A11 DHX9 DKK1 DNMT3A DYNC1I1 EPHA1 EZH2 FCER1G G6PD GLUL GRHPR GSK3B HIF1A HSPE1 IL13RA1 MAP3K20 MAPK13 MAPK14 NCOA2 NTS OXA1L PDGFRA PILRB PRDX6 RBL2 SHBG SHMT1 TIMP2 WNT9A

Column: 13402_2025_1157_MOESM4_ESM.xlsx-Table_S3_Gene_Signatures-Unnamed_57
Genes (41): BEND6 C1R CDCP1 CFHR4 CHST4 COL3A1 CPT2 CSAG2 CSRP1 CYP4F2 DLAT DLG5 E2F5 EBPL ERICH5 FCGR3A FUBP1 GLA GPD1 GTF2IRD1 HMGB2 IGF1 IL7R IMPDH1 JUN KHDRBS3 MAPK11 MASP1 MOK NSUN6 OAZ1 PLXNB1 PODXL POLD2 PTGR1 RBX1 RLF SIAH2 SIRAL2 TST WNT9B
